Source: Rummagene, which extracts columns of genes from supplementary tables. Genes are given as human symbols even where the study used another organism, and not in the table's order.

Genes (101): ADAM8, ALCAM, APOL3, ARHGAP10, ARHGAP22, ARHGAP31, BIRC3, CCDC28B, CCL17, CCL19, CCL22, CCR7, CD1C, CD1E, CD207, CD274, CD40, CD58, CD80, CDC42EP1, CHST7, COXFA4L3, CREB3, CST7, CXCL10, CXCL9, DNASE1L3, DUSP5, EBI3, EGLN2, EPHB3, ETV3, ETV3L, GADD45A, GBP1, GBP2, GBP3, GBP4, GMPPB, GPR132, GPR137B, HES4, HIVEP1, HIVEP2, HLA-DOB, HLA-DQB2, HLA-F, HYOU1, IDO1, IL2RG, IL4I1, IL7R, ISG20, LAMP3, MAP3K14, MCOLN2, MT2A, MTNAP1, NAA30, NECTIN2, NET1, NIBAN1, NPIPA1, NR6A1, ORAI2, PALM2AKAP2, PARM1, PLA1A, POGLUT1, PPAT, PTPRK, PXDC1, QTMAN, RFTN1, RNF144B, SAMD9L, SDC2, SGTB, SH2B2, SLC25A25, SLC38A1, SLC9A1, SNN, ST3GAL2, STARD10, TCHH, TIFAB, TMEM156, TNFRSF18, TNIP2, TRAF1, TRAF2, TRIP10, TUBB6, TVP23A, UAP1, USP12, VCAM1, VMO1, ZBTB46, ZEB1
Column: EMS211310-supplement-Table_S1.xlsx-C2-aDC_2

Genes (140): A1BG, ABHD15, ADA, ADAM19, ADAT3, ADGRG5, AEBP1, AHI1, APP, ATP13A2, ATP2A3, BCL11A, BCL7A, C12orf75, CARD11, CCDC186, CD2AP, CD3E, CD7, CDCA7L, CDH23, CDKN2D, CHML, CIB2, CLEC4C, CLIC3, COBLL1, COL26A1, CUX2, CXCR3, CXXC5, CYB561A3, DERL3, DNASE1L3, DUSP5, EPHA2, EPHB1, ERN1, FUZ, GNG7, GPX7, GRAMD1B, GZMB, HS3ST1, HS3ST3B1, IDH3A, IFIT2, IFNLR1, IGLL5, IL3RA, IRF4, JCHAIN, KCNK17, KCTD5, KIRREL3, KPTN, LAMP5, LILRA4, LIME1, LRRC26, LRRC36, LTB, LY9, MAP1A, MAPKAPK2, MDFIC, MNAT1, MYBL2, MZB1, NEK8, NIBAN3, NPC1, OCIAD2, PACSIN1, PAFAH2, PARP10, PCED1B, PFKFB2, PLVAP, PMEPA1, PPM1J, PPM1K, PPP1R14B, PRMT7, PRXL2A, PTCRA, PTPRCAP, PTPRS, RASD1, RECQL5, RELL2, RHEX, RUNX2, SCT, SEL1L3, SEMA7A, SEPTIN1, SERPINF1, SGSM3, SH2D3C, SIT1, SLA2, SLAMF7, SLC15A4, SLC20A1, SLC2A1, SLC37A1, SLC44A2, SLC7A5, SMC6, SMIM5, SMPD3, SOCS1, SPIB, SPON2, ST3GAL2, ST6GALNAC4, STAMBPL1, STRBP, SVIP, TASP1, TCL1A, TLR9, TMEM63A, TMEM8B, TMIGD2, TNFRSF17, TNFRSF21, TNNI2, TPM2, TRAF4, TSPAN13, TTC24, TTC39A, TUBB6, UGCG, ULK1, ZDHHC17, ZFAT, ZNF296
Column: EMS211310-supplement-Table_S1.xlsx-C2-pDC

Genes (573): A1BG, AAR2, ABHD10, ACAA2, ACAP1, ACAT2, ACOT7, ACSL3, ACTL6A, ADA, ADAM19, ADGRG5, ADK, AGK, AHCTF1, AHI1, AKAP8, ALCAM, ALG14, ALMS1, ANKMY2, ANKRD39, AP3M1, APP, AREG, ARHGEF3, ARL6IP6, ARMC6, ARV1, ASB1, ASF1A, ASF1B, ASPM, ATAD2, ATAD3A, ATAD3B, ATAD5, ATP6V0A2, AVEN, BANK1, BARD1, BCL11A, BCL2, BCL7A, BEND6, BIRC5, BRCA2, BRI3BP, BTLA, C11orf24, C12orf75, C1GALT1C1, CALCRL, CARD11, CARHSP1, CBFA2T3, CBX5, CCDC146, CCDC167, CCDC34, CCDC51, CCDC69, CCNA2, CCNB1, CCNB1IP1, CCNB2, CCP110, CD2, CD200, CD22, CD2AP, CD320, CD38, CD7, CDC14A, CDC20, CDC23, CDC6, CDCA4, CDCA7, CDCA7L, CDCA8, CDH1, CDH23, CDK1, CDK2, CDKN2D, CDT1, CDYL, CENPF, CENPH, CENPK, CENPM, CENPN, CENPP, CENPU, CENPW, CEP131, CEP20, CEP78, CEP95, CES1, CFAP119, CHAF1A, CIB2, CKS1B, CLEC4C, CLECL1, CLIC3, CLSPN, CMAS, CMSS1, CNP, CNTROB, COG7, COQ4, COQ5, CPLANE1, CPSF3, CSF2RB, CSTF3, CTPS1, CTSW, CXCR3, CXXC5, CYB561A3, CYB5B, CYFIP2, CYP51A1, CYYR1, DAPK2, DAXX, DBR1, DCPS, DCTPP1, DDX11, DERL3, DHFR, DHTKD1, DIDO1, DKC1, DMAC2, DNAJA3, DNAJC9, DOLPP1, DPF2, DTL, DTX2, DTYMK, DUS3L, DYNC2I2, EBNA1BP2, EBP, EIF1AY, ELAC2, ELP6, ENDOV, ENHO, EOLA1, EOLA2, EPHB1, ERCC6L2, ERG28, EXOSC3, EXOSC9, EZH2, FAM107B, FANCI, FARS2, FBLN1, FBLN2, FBXO41, FEN1, FLT3, FMC1, FRY, FUZ, GADD45A, GALNS, GALNT3, GAPT, GATD1, GEMIN2, GEMIN7, GGH, GINS2, GLRX5, GMCL1, GMNN, GMPPB, GMPS, GNG11, GNG7, GON7, GPATCH11, GPATCH4, GPR146, GPR180, GPRC5C, GPX7, GTF2E2, GTF3C5, GTPBP3, GUF1, H2AC13, H2AC14, H2AC16, H2AX, HAMP, HAUS1, HELLS, HEMK1, HIRIP3, HIVEP2, HMBS, HMGB3, HMGCS1, HMMR, HOMEZ, HSPA13, HTR3A, IARS1, ICMT, IDH3A, IGF2BP1, IGSF8, IL18R1, IL3RA, IMMP1L, INPP4A, INPP5B, INTS15, IRF4, ITGB3BP, ITGB7, JCHAIN, KCNE5, KCNMB1, KCTD5, KEAP1, KIF11, KIF17, KLHDC4, KMO, KNTC1, KRI1, LANCL1, LAS1L, LEMD3, LIG1, LILRA1, LILRA4, LIMA1, LIME1, LIN52, LLGL2, LMNB1, LMNB2, LPCAT4, LRR1, LRRC40, LRRC47, LSG1, LTB, LTK, LTV1, LY9, MAD2L1, MAG, MAGED1, MAGOHB, MAIP1, MAP3K7, MAP4K1, MATK, MCAT, MCM2, MCM3, MCM4, MCM6, MCM7, MCOLN2, MCRS1, MDFIC, MED20, METTL13, METTL2A, METTL2B, MIS18A, MIX23, MKI67, MNAT1, MND1, MPHOSPH6, MRPL39, MRPS10, MRTO4, MSH2, MT2A, MTA1, MTERF2, MTG2, MTM1, MVD, MX1, MYBL2, MYL6B, MYO1E, MYO9A, MZB1, NAPSA, NCAPG, NCAPG2, NCBP2AS2, NCLN, NDRG1, NFAT5, NGLY1, NIBAN1, NIBAN3, NIPA2, NIPSNAP1, NKG7, NOL10, NOP14, NOP16, NOP2, NPM3, NR2C2AP, NREP, NRF1, NSD2, NT5DC1, NT5DC2, NTAN1, NTHL1, NUCB2, NUDT17, NUFIP1, NUP160, NUP37, NUP54, NUP88, NUSAP1, OBI1, OCIAD2, ODF2, OPN3, ORC6, OXCT1, PAICS, PALD1, PAM16, PARP10, PCCB, PCED1B, PCLAF, PCNA, PDCD2L, PDLIM1, PDSS1, PFKP, PGM3, PHF19, PHGDH, PIDD1, PIGO, PIGQ, PKIG, PLAAT3, PLCB3, PMM2, PMS1, POLA2, POLR1G, POLR3A, POLR3K, PPM1J, PPM1K, PPP1R14A, PPP1R14B, PPP1R35, PPP2R5D, PPP3CC, PRC1, PRIM1, PRIM2, PRMT5, PRMT7, PRORP, PRPS1, PRPS2, PRXL2A, PSMA2, PTDSS2, PTPN7, PTPRCAP, PTS, PTTG1, PUS1, PXMP2, PYCR2, RAB29, RAB7B, RACGAP1, RAD1, RAD17, RAD51AP1, RAD51C, RAD9A, RASD1, RASSF7, RAVER1, RCAN3, RCCD1, RCN2, RDH14, REXO4, RFC3, RFC5, RHEX, RHOF, RIOX2, RIPOR2, RMI2, RNASEH2A, RPAP2, RPIA, RPL39L, RPUSD4, RRAGC, RRM1, RRP9, RRS1, RUNX2, RUVBL1, RYBP, S100B, SAAL1, SACS, SAMD9L, SAP130, SARS2, SCN9A, SCT, SEL1L3, SEMA7A, SERF1A, SERF1B, SH2D3C, SHCBP1, SHQ1, SIGLEC5, SIGLEC6, SIT1, SLAMF7, SLC12A2, SLC15A4, SLC17A9, SLC1A4, SLC20A1, SLC27A5, SLC2A1, SLC2A4RG, SLC2A6, SLC38A1, SLC39A6, SLC5A6, SLC7A5, SMARCD1, SMC2, SMC4, SMC6, SMN1, SMN2, SMPD2, SMPD3, SMYD3, SNAI1, SNCA, SPATS2, SPDL1, SPIB, SPNS3, SRD5A3, ST14, ST3GAL2, ST3GAL4, ST6GALNAC4, STK26, STRBP, STRN3, STX18, SULF2, SUN2, SUSD1, SUV39H2, SUZ12, SVIP, TBCC, TCF3, TDP1, TEDC1, TFAP4, TFDP1, THEM4, TIFA, TIFAB, TIPIN, TMEM138, TMEM63A, TMIGD2, TNNI2, TOP1MT, TOP2A, TOPBP1, TPGS2, TPM2, TPX2, TRAF2, TRAF4, TRDMT1, TRERF1, TRMT13, TSEN54, TSLIG3B, TSPAN13, TSR1, TSTD1, TUBB6, TUBG1, TXLNG, TYMS, UBA5, UBE2C, UBE2S, UBE2T, UBFD1, UBR7, UGCG, UGDH, UHRF1, UNG, UPF3B, UPK3A, UQCC4, URI1, USP11, UTP23, VRK1, VRK2, WDR43, WDR5, XTBD1, XXYLT1, YARS1, YEATS4, YRDC, ZBTB45, ZDHHC17, ZEB1, ZFAT, ZMYM5, ZNF296, ZNF326, ZNF414, ZNF444, ZNF639, ZNF669, ZNF714, ZNF789, ZNF830, ZWINT
Column: EMS211310-supplement-Table_S1.xlsx-C2-pre-pDC_DC5

Genes (86): ADAMTS1, ADAMTSL2, ADIRF, APLN, ARC, ARHGAP6, ATF3, B3GALNT1, BTBD3, CD83, CDH13, CDH8, CDKAL1, COLEC10, CYB561, DISP1, DPEP1, DYRK2, EDNRB, EHD3, EVA1B, F2RL3, GBP1, GNG7, GPR4, GRID1, HLX, HOPX, HOXB5, IL12A, ITGA1, ITGA3, ITGA4, KCNN2, KHDRBS2, KITLG, LAMA5, LMO7, LRRC36, LRRC49, MATK, MGLL, MIER2, MPPED2, MYLK, NCALD, NCKIPSD, NEDD4L, NOS2, OAS2, PDE1C, PHLDB1, PKIA, PLXNC1, PRDM1, PRICKLE2, PRX, PSEN2, RARG, RGS9, RILPL2, RNF24, S100A3, S100A4, SEMA7A, SLC12A2, SLCO2A1, SPON2, SPRED2, SPRY4, SULT1A1, SYNM, TAGLN3, TBC1D20, TBX2, TBXA2R, TMEM108, TNFRSF4, TNS3, TRPV2, ULBP2, VASN, VIPR1, XKR6, ZBTB16, ZNFX1
Column: EMS211310-supplement-Table_S1.xlsx-C3-Aerocyte

Genes (283): ABCC4, ABR, ADA2, ADAMTS6, ADGRL1, AFAP1L2, AIF1L, ALPL, AOPEP, APLP1, APOA1, APOL4, ARC, ARHGAP4, ARID5A, ARL15, ARSJ, ASRGL1, ASS1, ATP13A3, ATP2A3, B3GNT2, BCAT1, BMX, C14orf132, C19orf33, C1QTNF6, C1orf115, CALHM2, CAMK1D, CCDC71L, CD58, CDC42EP3, CDK19, CEP15, CFH, CGNL1, CHL1, CHMP4C, CKB, CLGN, CLIC3, CNOT12, COL1A2, COL21A1, COL3A1, COL6A1, COL9A3, CPAMD8, CRIP1, CRYBG1, CSRNP1, CTSC, CXCL12, CXCR4, CYB561D2, CYP26B1, CYTH3, DBNDD2, DENND11, DENND3, DGKA, DHH, DKK2, DSTYK, DUSP4, EDNRB, EGFL8, EGFLAM, ENTPD1, ENTPD2, EPHA4, EPS8, ERBB2, EVA1C, F2R, FAM107A, FAM234A, FAM241A, FAT4, FBLN2, FBLN5, FBN1, FCSK, FGF18, FGFR3, FGR, FILIP1L, FOSL2, FUT8, FZD6, GATA6, GBP2, GCH1, GCHFR, GCNT1, GCNT2, GFOD1, GIPC2, GJA5, GLUD2, GNA14, GOLIM4, GPER1, GPR176, GPRIN3, GRIA2, GRIP2, GUCY1A1, GULP1, H2BC21, HBEGF, HES4, HEY1, HEY2, HIP1R, HLA-DRB1, HMCN1, HS6ST1, HSBP1L1, HSD17B14, ID2, IFI44L, IFI6, IFITM1, IL11RA, ITGB4, ITPR1, ITPR2, ITPR3, JAG1, JAG2, KANSL3, KAZALD1, KCNN3, KCNN4, KCNQ2, KITLG, KLF12, LAMA5, LPCAT2, LTBP1, LTBP4, LTC4S, LYPD2, MAMLD1, MCC, MCTP1, MECOM, MERTK, MET, METTL27, MEX3C, MGP, MLLT1, MMEL1, MMP15, MMP16, MPPED2, MSX1, MTMR11, MX1, MXRA7, MYO1E, MYOF, NICOL1, NOMO3, NOS1, NOVA1, NPW, NR4A1, NR4A2, NSG1, NUAK1, ORAI1, PALLD, PAPSS1, PCSK2, PCSK5, PDE10A, PDE4D, PDK3, PDLIM1, PELI1, PI16, PIK3C2B, PIK3R3, PITPNM1, PKN3, PLAC9, PLCB4, PLCG2, PLLP, PLPP1, POPDC1, PREX2, PRR7, PRRT1, PRXL2C, PTGDS, PTGIS, PTPN14, QSOX1, RAB32, RAPGEF3, RASD1, RFC3, RFTN1, RGMB, RIPK3, RNF144B, RNLS, ROBO2, RRAS, RUNX1T1, S1PR4, SCGB3A1, SELENOM, SELPLG, SEMA3F, SEMA3G, SENP7, SERPINE2, SH2D4A, SH3BP4, SIDT1, SKIL, SLC12A2, SLC16A2, SLC18B1, SLC2A6, SLC48A1, SLC8A1, SMAD6, SMAD7, SNX18, SOX13, SOX5, SOX6, SPATA13, SRGN, SSTR1, SSUH2, ST3GAL4, ST6GALNAC1, ST8SIA6, STAT6, STK38L, SULF1, SULT1B1, SULT1E1, SWAP70, SYNJ2, SYNPO, SYT1, SYT11, TAFA5, TANC2, TGFB2, THSD7A, TIAM2, TMC7, TMED7, TMEM100, TMEM168, TMEM38A, TMEM47, TNFAIP8, TNFRSF1B, TOB1, TOX2, TRABD2A, TRAM2, TRH, TRIM47, TSKU, TSPAN2, TTLL3, USP53, VAMP8, VEGFC, VPS37C, ZBTB7B
Column: EMS211310-supplement-Table_S1.xlsx-C3-Arterial_endo

Genes (445): ABCA7, ABCB10, ABCB8, ABHD5, ACHE, ACKR1, ACSL6, ACSS1, ADD2, ADISSP, AEN, AGO2, AGPAT5, AKAP19, ALAD, AMMECR1, ANK1, ANKLE1, ANKRD9, ANLN, APEH, APOBEC3B, APOBEC3C, AQP3, ARHGAP11A, ARHGEF39, ART4, ARV1, ASF1B, ASPM, ATAD2, ATAD5, ATG4D, ATIC, ATP1B2, AURKA, AURKB, BIRC5, BLM, BLVRA, BOP1, BRCA1, BRCA2, BRI3BP, BTG3, BUB1, BUB1B, C21orf58, C2orf69, C8orf88, C9orf40, CA8, CCDC18, CCDC34, CCNA2, CCNB1, CCNB2, CCNE1, CCNF, CCP110, CD44, CD82, CDC20, CDC45, CDC6, CDCA2, CDCA3, CDCA4, CDCA5, CDCA8, CDK1, CDKN2C, CDKN3, CDT1, CENPA, CENPE, CENPF, CENPH, CENPK, CENPL, CENPM, CENPN, CENPP, CENPU, CENPV, CENPW, CEP152, CEP43, CHAC2, CHAF1A, CHEK1, CHEK2, CHPT1, CHST2, CIP2A, CISH, CKAP2, CKAP2L, CKS1B, CKS2, CLSPN, CMPK2, CPOX, CPVL, CR1L, CTSE, CYBRD1, DBF4, DCLRE1B, DDI2, DEPDC1, DEPDC1B, DHFR, DHRS13, DIAPH3, DLGAP5, DNAJA4, DNAJC6, DNAJC9, DONSON, DPF3, DPP7, DSCC1, DSN1, DYNC2I2, E2F2, E2F8, ECT2, EEF1E1, ELL2, ELOVL6, EPB42, EPCAM, EPOR, ERI1, ERMAP, ESCO2, EXO1, EXOSC3, EXOSC9, EZH2, FAH, FAM117A, FAM178B, FANCA, FANCI, FARSB, FBXO5, FEN1, FERMT3, FHDC1, FKBPL, FN3K, FOXM1, GALNT6, GATA1, GCDH, GCLC, GCLM, GEN1, GFI1B, GINS2, GMNN, GPSM2, GRK6, GTSE1, GYPA, GYPB, GYPE, H1-3, H1-5, H2AC11, H2AC12, H2AC13, H2AC14, H2AC16, H2AC17, H2AC20, H2AC4, H2AC8, H2BC11, H2BC15, H2BC18, H2BC3, H2BC9, H3C10, H3C15, H3C2, H3C3, H3C8, H4C11, H4C12, H4C2, H4C4, H4C6, HBB, HBQ1, HBZ, HELLS, HEMGN, HES6, HIC2, HJURP, HMGN5, HMMR, HPRT1, ICAM4, IKZF1, IL40, IQGAP2, ISG20, ISOC1, ITGA4, JAZF1, KCNH2, KCNN4, KCTD9, KEL, KIAA1586, KIF11, KIF14, KIF15, KIF18A, KIF20A, KIF20B, KIF22, KIF23, KIF2C, KIF4A, KIFC1, KLF1, KMT5A, KMT5C, KNL1, KNSTRN, KPNA2, KREMEN1, LDB1, LHPP, LIG1, LIN52, LNPK, LPCAT3, LRR1, LRRCC1, MACIR, MAD2L1, MCM10, MCM2, MCM4, MCM5, MCM6, MELK, MFHAS1, MFSD2B, MGME1, MID1IP1, MIGA2, MINPP1, MIS18A, MKI67, MLH1, MND1, MPHOSPH9, MRC2, MST1, MTHFD1, MTHFD2, MXD3, MYBL2, MYC, MYCBP, MYL4, MZT1, NAA50, NCAPD2, NCAPD3, NCAPG, NCAPG2, NCAPH, NCAPH2, NCEH1, NDC80, NEIL3, NEK2, NFE2, NMNAT3, NOP16, NSD2, NUDT1, NUF2, NUP210, NUP37, NUSAP1, OIP5, ORC1, ORC6, OSBP2, PAICS, PAK1, PAK1IP1, PARPBP, PBK, PCCB, PCK2, PCLAF, PCNA, PGP, PIGQ, PIP5K1B, PKLR, PKMYT1, PLEK2, PLK1, PLK4, PMM1, POC1A, POLA2, POLD1, POLQ, PPIF, PPME1, PPOX, PRC1, PRIM1, PRKAR2B, PRMT3, PRPS2, PRR5, PTTG1, RAB3IL1, RAB6B, RABGAP1L, RACGAP1, RAD51AP1, RAD54L, RBL1, RCCD1, RCL1, RECQL4, RFC3, RFC4, RFC5, RFESD, RGS10, RHAG, RHCE, RHD, RIPOR3, RMDN3, RMI2, RNASEH2B, RNF123, RPS6KB2, RRM1, RRM2, RUMY1, RUMY2, S100A4, SACK1D, SASS6, SFXN4, SGO1, SGO2, SHCBP1, SKA1, SKA2, SKA3, SLC11A2, SLC1A5, SLC20A1, SLC22A16, SLC22A4, SLC25A21, SLC25A38, SLC37A4, SLC38A5, SLC43A1, SLC43A3, SLC48A1, SLC6A8, SLC6A9, SLC7A5, SMAP2, SMC2, SMIM1, SMIM5, SNRNP25, SNX22, SOX6, SPAG5, SPC24, SPC25, SPECC1, SPINT2, SPN, SPTA1, SPTB, SSX2IP, STEAP3, STIL, SYNGR1, TACC3, TANGO2, TESC, TF, TFDP1, TFR2, TFRC, TIMM8A, TK1, TLCD4, TMEM86B, TMOD1, TOP1MT, TOP2A, TPX2, TRAK2, TRIM10, TRIP13, TROAP, TSPAN17, TSPAN32, TSPO2, TTF2, TTK, TTLL12, TTPAL, TUBB1, TYMS, UBAC1, UBE2C, UBE2S, UBE2T, UHRF1, VRK1, WDHD1, WDR4, WDR76, WRN, XK, YEATS4, ZBTB7A, ZWILCH, ZWINT
Column: EMS211310-supplement-Table_S1.xlsx-C3-Cycling_definitive_erythroblast

Genes (24): ANK1, ANKRD9, ART4, ATG4D, CPEB4, ERMAP, FBXO30, FHDC1, HECTD4, LPIN2, NATD1, RIPOR3, RUNDC3A, SLC7A5, SPECC1, SPTA1, TBCEL, TFR2, TFRC, TMCC2, TRAK2, TRIM58, XPO7, YPEL4
Column: EMS211310-supplement-Table_S1.xlsx-C3-Definitive_erythroblast

Genes (28): AHSP, ALAS2, CDKN2D, EPB42, ESPN, FECH, GMPR, GYPA, GYPB, HBA1, HBA2, HBB, HBG1, HBG2, HBM, HBQ1, HEMGN, KRT1, MYL4, PHOSPHO1, RUNDC3A, SLC14A1, SLC4A1, SMOX, STRADB, TENT5C, TRIM58, YOD1
Column: EMS211310-supplement-Table_S1.xlsx-C3-Definitive_erythrocyte

Genes (111): ACSL6, AHSP, ALAS2, ANK1, ANKRD9, ARG1, ART4, ATG14, ATG4D, CA8, CHST11, CHST2, CMPK2, CPEB4, CPOX, CR1L, DCUN1D1, DNAJC6, DYRK3, E2F2, ELL2, EPB42, ERMAP, ESPN, FAXDC2, FBXO30, FHDC1, GATA1, GCLC, GFI1B, GMPR, GYPA, GYPB, GYPE, HBB, HBM, HBQ1, HBZ, HECTD4, HEMGN, HMBS, IBA57, IL40, KEL, KIAA0232, KLF1, KRT1, LPIN2, MFSD2B, MOB1B, MOSPD1, MRC2, MYL4, NATD1, NCEH1, NFE2, NPL, OSBP2, PHOSPHO1, PIM2, PLEK2, PPME1, PRR5, RAP1GAP, RFESD, RGS6, RHAG, RHCE, RHD, RIPOR3, RSAD2, RUNDC3A, SDE2, SERPINI1, SIAH2, SLC14A1, SLC1A5, SLC22A4, SLC4A1, SLC6A9, SLC7A5, SMIM1, SMIM5, SMOX, SOX6, SPECC1, SPTA1, SPTB, STK17B, TANGO2, TBCEL, TCP11L2, TENT5C, TESC, TFR2, TFRC, TLCD4, TMCC2, TMEM86B, TRAK2, TRIM10, TRIM58, TSPAN32, TSPO2, TUBB1, UBAC1, UBE2O, XK, XPO7, YOD1, YPEL4
Column: EMS211310-supplement-Table_S1.xlsx-C3-Definitive_reticulocyte

Genes (657): AAAS, ABCA1, ABL2, ACAT2, ACOT13, ACOT7, ACOT9, ACYP1, ADA, ADISSP, ADORA2A, AIFM1, AIMP2, AK4, AKIP1, ALDH7A1, ALG3, ALG8, ALYREF, AMPD2, ANAPC15, ANGPTL4, ANP32E, APBA2, APLN, ARFIP2, ARHGAP10, ARHGAP4, ARID3A, ARRDC3, ASB1, ASB9, ASF1B, ATAD2, ATAD3A, ATAD3B, ATIC, ATP1B1, ATP6V0E2, AURKB, AVEN, BAALC, BAMBI, BASP1, BCAT1, BCAT2, BCL2L12, BCL3, BCOR, BIRC5, BNIP1, BOP1, BYSL, C11orf96, C12orf75, C12orf76, C1QTNF6, C6orf136, C8orf58, CA2, CACNB3, CBR1, CCDC112, CCDC34, CCDC85C, CCDC86, CCDC9, CCN1, CCN2, CCNA2, CCNB1, CCNB1IP1, CCNB2, CCNQ, CD24, CD70, CDC20, CDC42EP3, CDC42EP4, CDCA3, CDCA5, CDCA7, CDCA7L, CDH13, CDH8, CDIP1, CDK1, CDK2, CDK5RAP1, CDKN3, CDR2L, CDT1, CEACAM21, CEBPB, CELF2, CENPE, CENPF, CENPH, CENPK, CENPM, CENPN, CENPU, CENPV, CENPW, CFP, CHAF1A, CHCHD4, CHCHD6, CHEK1, CHN1, CIP2A, CISD3, CKS1B, CKS2, CLDN7, CLEC11A, CLGN, CLSPN, CMSS1, CMTM8, COL15A1, COPG2, COQ5, CREG2, CTPS1, CTSC, CTU2, CTXN1, CXCR4, CXXC5, CYP26B1, CYP2S1, CYRIB, DALRD3, DCAF15, DCBLD1, DCPH1, DCPS, DDX11, DEAF1, DEF8, DENND3, DHCR24, DHCR7, DHFR, DIAPH3, DISC1, DLGAP5, DOK4, DOLPP1, DONSON, DTNB, DUSP3, DUSP4, DUSP5, DYNLT5, EBP, ECHDC3, EDIL3, EFCAB11, EGFLAM, EIF2B2, EIF2B3, EMC9, ENAH, ERCC2, ERO1A, ERRFI1, ETV4, EVA1B, EXOSC2, EXOSC5, EXOSC7, EZH2, F2R, FADS1, FAM110D, FAM13A, FAM162B, FAM216A, FAM229B, FAM43A, FAM78A, FANCG, FANCI, FARSB, FASN, FASTKD4, FBLN1, FBXO17, FBXO5, FDXR, FEZ1, FH, FKBP1C, FKBP5, FLAD1, FLYWCH2, FOSL2, FOXM1, GAMT, GATA3, GATB, GFER, GGH, GINS2, GIPC1, GMDS, GMNN, GMPPB, GNL2, GNL3, GOLM1, GPATCH4, GPR161, GPSM3, GPX8, GRB10, GRK5, GRWD1, GTPBP3, GTPBP4, GTPBP8, GTSE1, H1-1, H1-3, H2AC11, H2AC13, H2AC14, H2AC20, H2AC25, H2AC8, H2BC9, H4C11, HACD1, HADH, HAPLN1, HAUS4, HDGFL2, HDHD5, HEBP2, HES6, HGH1, HIC1, HILPDA, HIP1R, HIPK2, HMGA2, HMGN5, HMMR, HNRNPA1L2, HNRNPA1L3, HOXA4, HOXB2, HOXB4, HPRT1, HRAS, HRH1, HS6ST1, HSD17B14, HSPA6, ICAM1, ID2, IER3, IER5L, IFFO1, IFITM1, IFT22, IGF2BP1, IGFBP3, IL13RA1, IL4R, INSIG2, ITGAE, JMJD6, JPH1, KCNK6, KCNQ1, KDM1A, KIF20A, KIF20B, KIF22, KIF2C, KIF4A, KIFC1, KLHDC8B, KNSTRN, KPNA2, KRT8, LCA5, LDAF1, LDLRAP1, LEF1, LGALSL, LHX6, LIG1, LIG3, LIPG, LMNB1, LMNB2, LMO7, LONRF1, LRCH4, LRR1, LRWD1, LYAR, MACROH2A2, MAD2L1, MADCAM1, MAFB, MAG, MAP7D3, MAPK11, MAPK12, MARK4, MARVELD1, MBOAT7, MCAT, MCC, MCM2, MCM4, MCM5, MCM6, METTL1, MEX3A, MGST1, MID1IP1, MIMS1, MIPOL1, MIX23, MKI67, MLKL, MLLT11, MMAB, MMD, MMP1, MND1, MPHOSPH6, MPI, MRGBP, MRPL10, MRPL39, MRPL49, MRPS27, MRRF, MTA3, MTFP1, MTHFD1, MTHFD1L, MTHFD2, MVD, MVK, MXI1, MYBL2, MYC, MYLK2, MYO10, MZT1, NAA15, NAB2, NAGA, NAMPT, NARS2, NAT14, NCAPD2, NCAPG, NCAPH, NCKIPSD, NCLN, NDFIP2, NDUFAF2, NDUFAF4, NDUFAF6, NEK6, NELFA, NEURL1B, NHERF1, NIPSNAP1, NLE1, NNAT, NOL4L, NOP14, NOSTRIN, NOX4, NPAS2, NPM3, NPW, NQO1, NR2F6, NSMCE2, NTMT1, NUAK2, NUDT1, NUDT15, NUP37, NUP88, NUP93, NUSAP1, OIT3, ORAI1, ORC6, P3H3, P4HA1, PACC1, PACSIN3, PAICS, PAQR4, PAWR, PBK, PBX3, PCBP4, PCDH1, PCLAF, PCNA, PDCL3, PDF, PDLIM2, PDLIM4, PELO, PEX14, PFKM, PFKP, PGAM4, PGP, PHACTR1, PHF19, PHF23, PHGDH, PIMREG, PJA1, PKMYT1, PLAGL1, PLCXD1, PLEKHO1, PLK1, PLOD2, PMAIP1, PNO1, POC1A, POLR1A, POLR1E, POLR3D, PPIF, PPIL1, PPP1R14B, PPP1R35, PREP, PRIM2, PRND, PRR3, PRRT2, PRTFDC1, PRTG, PSAT1, PSMC3IP, PSMD14, PSRC1, PTGES2, PTGR1, PTTG1, PUM3, PUS1, PUSL1, PVR, PYCR1, QPCT, RAB32, RAB34, RAC2, RAC3, RAD51AP1, RANGAP1, RANGRF, RARB, RARG, RASGRP2, RBM18, RBPMS2, RCBTB2, RCC1, RCC1L, RDH13, REC8, RELT, RFC2, RFC4, RFC5, RGS14, RGS19, RHNO1, RHOBTB3, RIN1, RIOK1, RIPK2, RMI2, RNASEH1, RNASET2, RNF113A, RNF144B, RNF2, RNF24, ROBO1, RPL39L, RPS6KA1, RPUSD3, RRAS2, RRM1, RRP15, RRP9, RTCA, RUVBL1, SAAL1, SDHAF3, SELENOM, SERINC2, SERPINE1, SFXN1, SFXN4, SGTA, SIGMAR1, SIK1, SIPA1L2, SKA2, SLC12A5, SLC16A1, SLC16A14, SLC16A3, SLC19A1, SLC25A22, SLC25A26, SLC25A33, SLC25A4, SLC2A6, SLC35G1, SLC5A6, SLX9, SMAD6, SMC2, SMCO4, SMIM10, SMYD3, SNAI1, SNAI2, SNAPC1, SNRNP25, SNX24, SORD, SPAAR, SPATC1L, SPATS2L, SPDL1, SPINDOC, SPOCK2, SPRYD4, ST3GAL4, STC1, STC2, STMN3, STRA6, SYT1, TACC3, TAGLN3, TARBP2, TCF15, TCOF1, TDP1, TEAD4, TEDC1, TEX10, TEX30, TFAP4, THBS1, THOC6, THOP1, THY1, TIMCC, TIMELESS, TIMM9, TK1, TLCD3A, TLE2, TLE3, TMC6, TMCC3, TMED3, TMEFF1, TMEM106C, TMEM161A, TMEM176A, TMEM176B, TMEM237, TMEM243, TMEM37, TMEM51, TMEM69, TMEM97, TMSB15A, TNFRSF10A, TOP2A, TOR2A, TP53RK, TPM2, TPX2, TRABD, TRAF4, TRIP13, TSR1, TTC9C, TTLL12, TUBB2B, TUBB3, TYMS, TYRO3, UBALD2, UBE2C, UBE2M, UBE2S, UBE2T, UBL4A, UBXN8, UCHL1, UCK2, UCP1, UHRF1, ULBP1, UNC119, UPP1, UQCRHL, USB1, USP18, USP39, USP5, UTP18, VEGFA, VRK1, WARS2, WASF1, WDR12, WDR25, WDR5, WIPI1, XKR8, XRCC1, YARS1, YARS2, ZC3HC1, ZCCHC3, ZFAND2A, ZNF219, ZNF346, ZNF579, ZNF581, ZNF593, ZNF622, ZNF771, ZWILCH, ZWINT
Column: EMS211310-supplement-Table_S1.xlsx-C3-Early_cap

Genes (114): ABCC4, ADAMTS6, ADAMTSL1, ADCY1, AFAP1L2, AIF1L, AMD1, APOA1, APOL4, ASRGL1, ASS1, ATP13A3, BMF, C1orf115, C7, CDK19, CFH, CHRM3, CKB, COBLL1, COL15A1, CXCL12, CXCR4, CYP26B1, CYTH3, DHH, DKK2, DUSP4, EGFL8, ENPP2, EPS8, FAT4, FBLN5, FILIP1L, FUT8, GATA6, GCH1, GCNT1, GFOD1, GIPC2, GJA5, GPER1, GRIA2, HES4, HEY1, HIP1R, IGFBP3, IL11RA, ITGB4, JAG1, JAG2, KL, LAMA5, LPCAT2, LTBP1, LTBP4, LYPD2, MCC, MECOM, MERTK, MET, MPPED2, MYO1E, NR4A1, NTRK2, PALLD, PCSK5, PDGFB, PDK3, PDLIM1, PIK3C2B, PIK3R3, PLCG2, PLLP, PREX2, PRND, RAPGEF1, RAVER2, RELL1, RNF144B, SEMA3G, SERPINE2, SH2D4A, SH3BP4, SIPA1L2, SLC35F3, SLC45A4, SLC6A6, SMAD6, SMAD7, SNX18, SORBS2, SOX13, SOX6, SRGN, SSTR1, SSUH2, ST8SIA6, SULT1B1, SULT1E1, SYNJ2, SYNPO, TFPI2, TGFB2, THSD7A, TM6SF1, TMC7, TMEM100, TNFRSF19, TNFRSF1B, TRAK1, TSPAN2, UNC5B, VEGFC
Column: EMS211310-supplement-Table_S1.xlsx-C3-GRIA2_arterial_endo

Genes (24): ACSM3, AEN, CDKN1A, FDXR, GDF15, GFI1B, GRAP2, H2BC11, HBE1, HBZ, HMOX1, ICAM4, KLF1, MT1F, MT1G, MT1H, MT1X, MTURN, PPP1R14C, S100A4, SLC39A8, SMIM5, TMOD1, YPEL4
Column: EMS211310-supplement-Table_S1.xlsx-C3-HMOX1_primitive_erythroblast

Genes (391): A4GALT, ABCA3, ABCA4, ABI3BP, ABO, ACKR2, ACKR5, ACSL5, ADAM22, ADAMTS12, ADAMTS9, ADIRF, AGAP1, AHI1, AHNAK2, AK4, AKR1C1, AKR1C2, AKR1C3, ALDH1A1, ALDH3A2, ANG, ANKRD6, APBA2, APOE, APOLD1, ARID5B, ARK2C, ARL15, ARRDC4, ASGR1, ASPH, ATP9A, B3GNT7, BCHE, BCL2L11, BCR, BHMT, BHMT2, BMX, C17orf58, C1QTNF4, C1orf198, C20orf204, C6orf141, CABLES1, CALHM2, CALHM6, CAMK1, CAMK2D, CASK, CCDC102B, CCDC122, CCDC141, CCDC80, CCL21, CCN1, CCNJ, CD38, CDC42EP5, CEACAM1, CELSR1, CEP19, CEP85L, CFI, CHRDL1, CLIP3, CMKLR2, CNST, COL4A5, COL9A3, COLEC12, COQ8A, CPXM2, CRTAC1, CTBS, CTDSPL, CTTNBP2, CXADR, CXCL2, CYB561A3, CYP1B1, CYP27A1, CYP39A1, CYP4X1, DAPK1, DBNDD1, DCHS2, DDX10, DKK3, DNAAF4, DNASE2, DNPH1, DOC2B, DOCK5, DOCK8, DPP4, DSEL, DTX1, DTX4, EBF1, ECHDC2, EDNRB, EEIG1, EFEMP1, EFNA5, ELK4, ENTREP1, EPB41L1, EPHB1, EPHB2, EPS8L1, F8, FAM110B, FAM171B, FAM174B, FBLN2, FBN1, FBXO44, FCGR2A, FHIT, FHL2, FILIP1, FILIP1L, FLNC, FLRT2, FMOD, FOXC2, FOXP2, FOXP4, FZD10, FZD6, GALNT1, GALNT2, GAS7, GCNT2, GDF10, GIMAP5, GLIS3, GLRB, GLRX, GLS, GLT8D2, GNB5, GNG12, GPM6A, GSTM3, GUCY1A1, HAPLN3, HCLS1, HES4, HOXA7, HOXB4, HOXD3, HOXD8, HOXD9, HS3ST1, HSD3B7, HSPA2, HYAL3, IER3, IFT57, IGF1, IGFBP5, IGSF3, IL7, IRF8, ITGA9, ITGAV, ITGB4, ITGB8, ITPK1, KBTBD11, KCNN3, KHDRBS3, KLF12, KLHL3, KLHL4, LAMB1, LAPTM4B, LGALS3, LGALS7, LRCH2, LRIG3, LRP11, LRRC70, LRRN4CL, LTBP4, LY96, LYPD6, LYRM1, MAGED4, MAGED4B, MAN1A1, MAN1C1, MAP3K1, MATN2, MCUB, MEDAG, MEST, MET, MFAP4, MGST1, MID1, MITF, MOB3B, MPP7, MRC1, MVP, MXRA8, MYEF2, MYO5C, NAAA, NBL1, NEO1, NEXN, NFATC1, NFATC2, NICOL1, NINL, NIPAL2, NLGN4X, NMNAT2, NNMT, NR1H3, NR2F1, NTN1, NTS, NUPR1, OAF, OAS1, OLFML1, OMG, OSBP, OSBPL1A, OXCT1, PAIP2B, PARD6G, PCLO, PDE1A, PDE2A, PDE7B, PDGFA, PDGFC, PDGFD, PDIA5, PDLIM1, PDLIM3, PDLIM4, PDPN, PEG10, PELI2, PGAP4, PGM1, PGM5, PHLDB3, PKHD1L1, PLA2G4C, PLAAT4, PLAC9, PLD1, PLEKHA4, PLEKHO2, PLIN5, PLPP1, PMP22, PPARG, PPP1R9A, PRKAA2, PRKAG2, PRKCZ, PROX1, PSEN2, PTGR3, PTGS1, PTPN14, PTPN3, PTPRE, PTPRS, PTX3, RAB11FIP1, RAB11FIP5, RAB29, RAB3IL1, RAB6B, RADIL, RARRES2, RASSF10, RASSF9, RCAN1, REEP1, RELN, RHOD, RHOU, RNASE4, ROBO3, RPP25, S100P, SBSPON, SCARA3, SCG3, SCN3A, SCN3B, SCNN1B, SCRN1, SDC3, SEMA3A, SEMA3D, SEMA4D, SETD9, SFT2D2, SFXN3, SGCD, SGCE, SGK3, SHC2, SIRPA, SLC22A23, SLC24A1, SLC25A23, SLC26A4, SLC30A3, SLC35F6, SLC38A1, SLC38A4, SLC41A1, SLC43A3, SLC45A3, SLC5A3, SLC60A1, SLC7A1, SLPI, SMAD9, SMOC1, SMYD2, SNCG, SNX10, SPR, SRGAP3, SSH1, ST6GALNAC3, STAB2, STIM1, STON2, STOX2, SULF2, SYNE1, SYNM, SYNPO, TAC3, TANC2, TBX1, TCTN3, TFEB, TFF3, TGFA, THBS1, THBS3, THEMIS2, TIPE3, TLE1, TLR4, TM7SF2, TMEM120A, TMEM38B, TMOD2, TMT1A, TMTC1, TNFRSF11A, TPBG, TPD52, TRADD, TRIM47, TRIP6, TRMT9B, TSHZ1, TSHZ2, TSPYL2, TTC8, TTN, UBAP1L, ULK2, UNC5B, UNC93B1, VSTM4, WASF3, ZDHHC14, ZDHHC17, ZNF385A, ZNF490, ZSCAN16
Column: EMS211310-supplement-Table_S1.xlsx-C3-Intermediate_lymphatic_endo

Genes (375): ABHD17B, ABHD2, ABI3BP, ABLIM3, ACADS, ACKR2, ACKR5, ACSL5, ADAMTS12, ADAMTSL3, ADIRF, ANGPT2, ANKDD1A, ANKRD6, APBA2, APH1B, APOD, ARFGAP1, ARFGEF2, ARID5B, ARRB2, ARRDC2, ARRDC4, ASB13, ASGR1, ASPH, ATP9A, B3GNT7, BCHE, BCL7C, BMP2K, BZW2, C1QTNF4, C20orf204, C6orf141, CALHM6, CAMKK2, CAPG, CARD19, CASP4, CCDC102B, CCDC80, CCL14, CCL21, CD302, CD74, CDA, CDC42EP5, CDKL1, CDKN1A, CEACAM1, CEP85L, CERS6, CFI, CHCHD10, CHKA, CHRDL1, CHST15, CISD1, CLU, CMBL, CMKLR2, CNTNAP3B, COL4A5, COL5A2, COLEC12, COQ2, CRACR2B, CRTAC1, CTDSPL, CTHRC1, CTTNBP2, CXADR, CXXC5, CYP39A1, CYP46A1, CYP4X1, CYTL1, DAPK1, DHODH, DKK3, DNASE2, DNMBP, DNPH1, DOC2B, DOCK5, DOCK8, DRC11, DSE, DSEL, DSP, DTX1, DTX4, EDNRB, EEIG1, EFEMP1, EFNA5, EMID1, EMILIN1, ENOSF1, ENTREP1, EPHB1, EPHB2, EPS15, F8, FAM107B, FAM162B, FAM174B, FCGR2A, FHL2, FHL3, FILIP1, FLNC, FLRT2, FRMD6, FRZB, GAB2, GALNT1, GALNT15, GAS7, GCNT1, GCNT2, GGT5, GIMAP5, GJA1, GJC2, GLIPR2, GLIS3, GLS, GLT8D2, GNB5, GNG12, GPM6A, GPRC5C, GPRIN3, HAPLN3, HIVEP3, HOXA7, HOXD8, HOXD9, HS3ST1, HSD3B7, HSDL2, HTRA1, IFT57, IGF1, IGFBP5, IL7, IMPDH1, INPP4B, IPO11, IQSEC3, ISLR2, ITGA1, ITGA9, ITSN1, KALRN, KBTBD11, KCNIP1, KCTD17, KIF3C, KLHL3, KLHL4, KLKB1, LAMB1, LAPTM4B, LAPTM5, LAYN, LGALS3, LGALS7, LGALS7B, LGMN, LIMCH1, LOX, LRCH2, LRIG1, LRRC70, LRRN4CL, LTBP4, LY96, LYN, MAGED4, MAGED4B, MAGI1, MAN1A1, MAN2A1, MAP3K1, MATN2, MCTP1, MEDAG, MEGF6, MFAP4, MGST1, MICAL2, MID1, MITF, MMP17, MMRN1, MPP7, MRC1, MTSS2, MTUS1, MVP, MYO5C, MYO7A, NAV3, NBL1, NHSL3, NIBAN1, NICOL1, NKAIN4, NLGN4X, NNMT, NPNT, NR1H3, NR2F1, NTN1, NTS, NUPR1, OAF, OAS1, ODF2L, OLFML1, OLFML2A, P2RX4, P3H2, P4HA3, PARD6G, PCLO, PCSK6, PDE1A, PDE2A, PDGFA, PDIA5, PDLIM3, PDPN, PGAP4, PGF, PGM1, PGM5, PIEZO2, PKHD1L1, PLA2G4C, PLAAT4, PLD1, PLEKHA4, PLEKHG3, PLEKHO2, PLIN5, PLSCR4, PMP22, POLE4, PPARG, PPARGC1B, PPIC, PRKAG2, PRKCZ, PRKG1, PRMT2IP, PROX1, PRR5L, PRSS23, PTPRE, PTX3, PXDC1, PXMP2, RAB11FIP1, RAB11FIP3, RAB11FIP5, RAB3IL1, RAB6B, RASSF9, REEP1, RELN, RHOD, RHOU, RPP25, RSPH4A, SAT2, SCAMP5, SCARA3, SCGB3A1, SCN3A, SCN3B, SCN9A, SCNN1B, SCRN1, SDC3, SEMA3A, SEMA3D, SFRP1, SFXN3, SGCE, SGIP1, SGK3, SH3PXD2B, SH3TC1, SIRPA, SLC22A23, SLC24A1, SLC26A4, SLC27A3, SLC35E4, SLC38A1, SLC43A2, SLC43A3, SLC45A3, SLC7A7, SLC9A9, SLCO2B1, SMOC1, SMYD2, SNAI2, SNCAIP, SNCB, SNCG, SNX10, SPATA6, SPHK1, SPOCK3, SPR, SPRY1, SQOR, ST3GAL6, STAB1, STAB2, STK32B, STON2, STOX2, SULF2, SUSD4, SYNE1, SYNM, TBC1D2B, TBX1, TC2N, TFF3, TGFBRAP1, THEMIS2, THSD7A, TIMP2, TIPE3, TLE1, TM4SF18, TMEM120A, TMEM140, TMEM38B, TNFRSF11A, TPBG, TPD52, TRIL, TRIP6, TRMT9B, TRPC6, TSHZ1, TSHZ2, TSHZ3, TSPAN11, TTN, TXNL4B, UBAP1L, UBTD1, UGP2, UNC5B, USP13, VAV3, VPS35L, VSTM4, WASF3, WDFY2, WIPF1, ZDHHC14, ZFPM2, ZNF521, ZP2
Column: EMS211310-supplement-Table_S1.xlsx-C3-Lymphatic_endo

Genes (56): ADGRL2, ADM, ADORA2A, AFF3, ANGPTL4, ANKRD44, APCDD1, ARHGEF26, CA2, CBX2, CCL2, CLEC1A, CRYBG1, CX3CL1, DACH1, DIXDC1, DPEP1, DTL, EDIL3, EGLN1, FCN3, FMNL2, GCOM1, GLCE, GPIHBP1, GPX3, HLX, HOPX, JAM3, KHDRBS2, KIT, LEPR, LHX6, LIMD1, LONRF1, LRATD1, MADCAM1, MAOA, MCAM, MYOC, NCKAP5, NENF, NETO2, NEURL1B, PDE3B, PLAT, POSTN, RASSF2, RBP5, SCARB1, SLC35F2, SOX11, SPACDR, TIAM1, TLE2, TMEM37
Column: EMS211310-supplement-Table_S1.xlsx-C3-Mid_cap

Genes (350): ABCA2, ABCA3, ABCA8, ABI3BP, ABR, ACVR1, ADAMTS1, AGA, AHNAK2, AIF1L, AIG1, AKNA, ALCAM, ALDH1A1, AMPH, ANKRD36, ANOS1, APLP1, APOL1, ARHGAP4, ARID5A, ARSJ, ASS1, ATL2, ATP2A3, ATXN1, BAMBI, BCAT1, BCL9L, BMP4, BMP6, BMX, BST1, C19orf33, C1R, C1S, CADM1, CALHM5, CAMK4, CAPG, CASP1, CBLN2, CBX6, CCDC80, CCN1, CCN2, CD58, CDA, CDC42EP3, CDH11, CDIP1, CDKN1A, CDO1, CERCAM, CFH, CHST3, CKB, CLDN15, CLIC3, CLN8, CNTNAP3, COL1A2, COL21A1, COL23A1, COL3A1, COL5A1, COL5A2, COL9A3, COPZ2, CPAMD8, CPE, CPLX1, CPXM2, CRABP2, CRIM1, CRIP1, CRISPLD1, CSF1, CSF2RB, CSRNP1, CTSC, CUBN, CXCL12, CXCL2, CXCL3, CYBRD1, CYP1B1, CYTL1, DDAH1, DENND5B, DHH, DIPK2A, DKK2, DNASE2, DPP7, DPYD, DSE, EFEMP1, EFNA5, ENTPD2, EPB41L3, EPDR1, EPS8, ERAP1, ERAP2, ERBB2, EVA1C, EXT1, F2R, FADS3, FAM107A, FBLN1, FBLN2, FBLN5, FBN2, FGF18, FGFRL1, FGGY, FILIP1L, FMOD, FNIP2, FOSL2, FOXC1, FOXC2, FUT8, FZD8, GALNT2, GARNL3, GASK1B, GATA6, GBP1, GBP2, GCA, GCHFR, GDF7, GFOD1, GHR, GIPC2, GJA5, GLIS2, GOLGA3, GOLGA8B, GOLIM4, GRB14, GUCY1A1, GUCY1B1, HAPLN3, HAS2, HAUS7, HEXA, HEY2, HIP1R, HLA-DRB1, HMCN1, HMCN2, HNRNPA1L2, HOXA3, HOXB3, HTRA3, ID2, ID4, IER3, IFI44L, IFI6, IFIH1, IFITM1, IFNAR2, IGFBP3, IL11RA, IL13RA1, IL18BP, IRF6, ITGB5, ITPR1, ITPR2, JAG1, KANK1, KAZALD1, KCNMB1, KCNN4, KISS1, KLHL13, LDLR, LDLRAD3, LDLRAD4, LGR4, LMTK2, LOX, LOXL1, LPCAT2, LRIG3, LTBP2, LTBP4, LYPD2, LYPD6, MAP3K8, MATN2, MCC, MCTP1, MECOM, MEDAG, MET, METRNL, MFAP4, MGP, MLLT1, MMP16, MPZL2, MRAP2, MRC2, MX1, MYORG, MYRIP, NCAM1, NCOA7, NFKBIZ, NMT2, NNMT, NOMO1, NOMO2, NOMO3, NOX4, NPIPA1, NPIPA7, NPIPA8, NPLOC4, NR4A1, NR4A2, NRBP2, NRK, NSUN5, NUAK1, OMD, P3H3, P4HTM, PCSK2, PCSK5, PDE3A, PDE4A, PDGFD, PDLIM3, PEG10, PELI1, PER1, PGRMC2, PI15, PI16, PKP2, PLAC9, PLCG2, PLD5, PLK3, PLOD2, PLXNA2, PLXNA4, PMEPA1, POLG2, PPP1R3B, PRSS35, PRUNE2, PTGDS, PTGER4, PTGFRN, PTGIS, PTGS1, PTGS2, PTN, PTPN14, PTPRF, PTPRJ, PTPRR, PXDC1, QSOX1, RBMS3, RCN3, RGMB, RND3, ROM1, RPS6KA5, RRAS, RSPO3, RTN4RL2, RUNX1T1, S100B, S1PR4, SAMD4A, SELENOM, SELL, SELP, SEMA3F, SEMA3G, SERPINE1, SERPINE2, SEZ6L2, SFRP4, SGCE, SH3BP4, SH3RF2, SIDT2, SKI, SKIL, SLC16A14, SLC22A17, SLC26A7, SLC6A4, SLC8A1, SLIT3, SMAD6, SMAD7, SMTNL2, SNX18, SOCS2, SOX5, SPEG, SPOCK1, SSTR1, STON1, SULF1, SULT1B1, SULT1E1, SYNPO, SYT11, SYT15, TAGLN, TANC2, TENT5A, TFPI2, THBS1, THBS3, TLR5, TM6SF1, TMEM120A, TMEM231, TMEM47, TMTC1, TMTC2, TNFRSF12A, TNFRSF1B, TNRC6C, TOX, TP53I13, TRAM2, TRH, TRIM22, TSPAN2, USP35, VCAM1, XAF1, ZBTB16, ZNF217
Column: EMS211310-supplement-Table_S1.xlsx-C3-OMD_endo

Paper: PMC7618435 (part 8 of 11)
